Paper: PMC10039899
Source: Rummagene, which extracts columns of genes from supplementary tables. Genes are given as human symbols even where the study used another organism, and not in the table's order.

Column: 41467_2023_37440_MOESM8_ESM.xlsx-6g-Cancer_associated_genes_CAGs
Caption: tracks were classified (13.2%, 7.0%, 7.9%, 43.9%, 19.3%, and 8.7% of patients, respectively) (Fig. **6a**)  Supplementary Data 6
Genes (591): ABL1, ACVR1, ACVR1B, ACVR2A, AFDN, AFF1, AFF4, AGAP2, AGR2, AIM2, AJUBA, AKAP13, AKIP1, AKT1, AKT2, ALB, ALK, AMER1, APC, APOB, AR, ARAF, ARHGAP20, ARHGAP26, ARHGAP35, ARHGEF12, ARHGEF5, ARID1A, ARID1B, ARID2, ARID3B, ARID5B, ASPSCR1, ASXL1, ASXL2, ATF7IP, ATM, ATR, ATRX, ATXN3, AURKA, AXIN1, AXIN2, AXL, B2M, BANP, BAP1, BAX, BCAS3, BCAS4, BCL10, BCL2, BCL2L11, BCL3, BCL6, BCOR, BCR, BIN1, BMI1, BRAF, BRCA1, BRCA2, BRCC3, BRD7, BRI3BP, BRMS1, BTG1, BTG2, CACNA1A, CADM1, CADM4, CARD11, CARS1, CASP8, CAVIN3, CBFB, CBL, CCDC6, CCN4, CCND1, CCNL1, CD70, CD79B, CDC73, CDH1, CDK12, CDK2AP1, CDK4, CDKN1A, CDKN1B, CDKN1C, CDKN2A, CDKN2C, CDKN2D, CEBPA, CHD3, CHD4, CHD5, CHD8, CHEK2, CIC, CMC4, CNBD1, CNOT9, COL5A1, CREB3L2, CREB3L3, CREBBP, CREBL2, CRK, CSDE1, CSF1R, CSNK2A3, CTCF, CTNNB1, CTNND1, CUL1, CUL3, CYLD, CYSLTR2, DAB2, DAB2IP, DACH1, DAPK3, DAZAP1, DCUN1D1, DDIT3, DDX3X, DDX6, DEK, DHX9, DIAPH2, DICER1, DIS3L2, DLC1, DLEC1, DMD, DMTF1, DMTN, DNMT1, DNMT3A, DOCK4, DPH1, EEF1A1, EEF2, EFNA1, EGFR, EGR3, EIF1AX, ELAC2, ELF3, ELF4, ELL, ELOC, ENTPD5, EP300, EPAS1, EPB41L3, EPHA2, EPHA3, EPHB2, EPS15, ERBB2, ERBB3, ERBB4, ERCC2, ERG, ERRFI1, ESR1, ETS1, ETS2, ETV1, ETV6, EVI2A, EVI2B, EWSR1, EXT1, EXT2, EZH2, FAM120A, FAT1, FBXW7, FCGR2B, FER, FES, FGF3, FGF5, FGFR1, FGFR2, FGFR3, FGR, FH, FLCN, FLI1, FLNA, FLT3, FOS, FOXA1, FOXA2, FOXL2, FOXO1, FOXO3, FOXO4, FOXQ1, FRAT1, FRK, FSTL3, FUBP1, FUS, FYN, FYRD1, GABRA6, GAS7, GATA2, GATA3, GLI1, GMPS, GNA11, GNA13, GNAQ, GNAS, GPR68, GPS2, GRIN2D, GSDME, GTF2I, H1-2, H1-4, H3-3A, H3-5, HCK, HGF, HIC1, HIF3A, HLA-A, HLA-B, HMGA2, HOPX, HOXA9, HPGD, HRAS, HTATIP2, HUWE1, IDH1, IDH2, IL6ST, IL7R, ING1, ING4, INPPL1, IRF1, IRF2, IRF6, JAK1, JAK2, JAK3, JAZF1, JUN, KANSL1, KAT6A, KCTD11, KDM5C, KDM6A, KDSR, KEAP1, KEL, KIF1A, KIT, KLF4, KLF5, KLK10, KMT2A, KMT2B, KMT2C, KMT2D, KRAS, KRT222, LATS1, LATS2, LCK, LEMD2, LETMD1, LGR6, LHX4, LIMD1, LIN9, LITAF, LMO2, LYL1, LYN, LZTR1, LZTS1, MACF1, MAF, MAFB, MAP2K1, MAP2K4, MAP3K1, MAP3K4, MAP3K8, MAPK1, MAPKAPK5, MAX, MCF2, MCF2L, MCTS1, MDM2, MDM4, MECOM, MED12, MEN1, MERTK, MET, MFHAS1, MGA, MGMT, MLH1, MLLT1, MLLT10, MLLT11, MLLT3, MN1, MPL, MRTFA, MSH2, MSH3, MSH6, MTOR, MTSS1, MTUS1, MUC1, MUC6, MUTYH, MXI1, MYB, MYC, MYCN, MYD88, MYEOV, MYH9, NBL1, NCKIPSD, NCOA1, NCOA3, NCOA4, NCOR1, NDRG2, NET1, NF1, NF2, NFE2L2, NFKB2, NIPBL, NKX2-1, NKX3-1, NOTCH1, NOTCH2, NPM1, NPRL2, NR4A3, NRAS, NSD1, NSD2, NSD3, NTRK1, NUP133, NUP214, NUP93, PAF1, PALB2, PARK7, PATZ1, PAX3, PAX5, PAX7, PBRM1, PBX1, PCBP1, PDCD4, PDGFB, PDGFD, PDGFRA, PDGFRB, PDS5B, PGR, PHB1, PHF6, PHLDA3, PHLPP1, PHLPP2, PICALM, PIK3CA, PIK3CB, PIK3CG, PIK3R1, PIK3R2, PIM1, PIM2, PINX1, PLCB4, PLCG1, PLEKHG2, PLEKHO1, PLK2, PLPP5, PLXNB2, PML, PMS1, PMS2, POLE, POLQ, POLRMT, POU2AF1, PPM1D, PPP2R1A, PPP6C, PRCC, PRDM1, PRKAR1A, PRKCD, PRKCI, PRR5, PSIP1, PTCH1, PTEN, PTMA, PTPDC1, PTPN11, PTPRC, PTPRD, PTTG1, PYCARD, PYHIN1, RAB8A, RAC1, RAD21, RAF1, RAP1A, RARA, RARB, RASA1, RASL10A, RASSF1, RASSF2, RASSF4, RASSF5, RB1, RB1CC1, RBL1, RBL2, RBM10, RBM15, RBMX, RECK, REL, RET, RFC1, RHEB, RHOA, RHOB, RIT1, RNF111, RNF213, RNF43, ROS1, RPL22, RPL5, RPS6KA2, RPS6KA3, RRAS2, RUNX1, RUNX1T1, RXRA, SASH1, SCAF4, SEC31A, SET, SETBP1, SETD2, SF1, SF3B1, SH3GL1, SIN3A, SIRT4, SKP2, SMAD2, SMAD4, SMARCA1, SMARCA4, SMARCB1, SMC1A, SMC3, SMO, SOCS1, SOS1, SOX17, SOX9, SPECC1, SPI1, SPOP, SPTA1, SPTAN1, SRC, SRSF2, SS18, STAG2, STARD13, STIL, STK11, STYK1, SUFU, SUSD2, SUZ12, TAF1, TAF15, TAL1, TAL2, TBC1D3, TBL1XR1, TBX3, TCF12, TCF3, TCF7L2, TCHP, TCL1A, TCP10L, TCTA, TENT5D, TET2, TFE3, TFG, TFPT, TGFBR2, TGIF1, THRAP3, TLR4, TLX1, TMEM127, TMSB4X, TNFAIP3, TNFRSF17, TOP1, TP53, TP53INP1, TP63, TP73, TPM3, TPR, TRAF3, TRAF7, TRIM24, TRIM37, TSC1, TSC2, TSHR, TXNIP, U2AF1, UFL1, UNCX, USP4, USP6, USP9X, VAV1, VHL, VWA5A, WNT1, WNT3, WT1, WWOX, WWTR1, XAF1, XPO1, XRN1, YAP1, YES1, ZBTB16, ZBTB20, ZBTB7B, ZBTB7C, ZC3H12A, ZCCHC12, ZDHHC17, ZFHX3, ZFP36L1, ZFP36L2, ZFYVE19, ZMYM2, ZMYM3, ZNF133, ZNF521, ZNF750

Column: 41467_2023_37440_MOESM11_ESM.xlsx-Fig_2b-Genes
Genes (6): BCKDK, CEP104, DSC3, LRRC31, OLFM4, PGC

Column: 41467_2023_37440_MOESM11_ESM.xlsx-Fig_3b_c-Genes
Genes (291): AADAC, AADACL2, ABCC5, ABCF3, ABHD10, ABI3BP, ACAD11, ACAD9, ACAP2, ACP3, ACTL6A, ADCY5, ADIPOQ, ADPRH, AHSG, ALCAM, ALDH1L1, ALG3, AMOTL2, ANAPC13, AP2M1, APOD, ARHGAP31, ARL6, ARMC8, ATG3, ATP11B, ATP13A3, ATP13A5, ATP1B3, ATP2C1, ATP6V1A, ATR, B4GALT4, BBX, BCHE, BCL6, BDH1, BFSP2, CBLB, CCDC39, CCDC50, CCDC54, CCDC80, CCNL1, CD47, CDV3, CEP97, CFAP100, CFAP44, CFAP92, CHCHD6, CHRD, CHST2, CIP2A, CLDN1, CLDND1, CNBP, COL6A5, COL6A6, COL8A1, COMMD2, COPB2, COX17, CP, CPA3, CPB1, CPN2, CPOX, CRYGS, CSTA, DBR1, DCUN1D1, DHX36, DIPK2A, DLG1, DNAJB11, DNAJC13, DNAJC19, DPPA4, DTX3L, DVL3, ECE2, ECT2, EEFSEC, EHHADH, EIF2A, EIF2B5, EIF4A2, EIF4G1, EIF5A2, EPHA6, EPHB3, ESYT3, FAIM, FAM162A, FAM43A, FBXO45, FETUB, FILIP1L, FNDC3B, FSTL1, FXR1, FYTTD1, GFM1, GK5, GMPS, GNB4, GOLGB1, GOLIM4, GP9, GSK3B, GTF2E1, GTPBP8, GYG1, H1-10, HACD2, HCLS1, HEG1, HES1, HLTF, HMCES, HPS3, HRG, HSPBAP1, IFT122, IFT57, IGF2BP2, IGSF10, IL1RAP, IQCJ, ITGB5, KALRN, KLHL24, KNG1, KPNA1, KPNA4, LAMP3, LEKR1, LPP, LRCH3, LRRC15, LRRC31, LRRIQ4, LSAMP, LSG1, LXN, MASP1, MB21D2, MBD4, MBNL1, MCCC1, MCM2, MECOM, MELTF, MFN1, MFSD1, MGLL, MIX23, MME, MRPL3, MRPL47, MRPS22, MUC13, MUC4, MYH15, MYLK, NAA50, NCBP2, NCEH1, NCK1, NDUFB4, NDUFB5, NIT2, NMD3, NMNAT3, NUDT16, OPA1, OR5AC2, OSBPL11, P3H2, PAK2, PARL, PARP14, PARP9, PCCB, PCNP, PCYT1A, PDCD10, PDIA5, PFN2, PHC3, PHLDB2, PIGX, PIK3CA, PIK3CB, PIK3R4, PLCH1, PLD1, PLOD2, PLS1, PLSCR1, PLSCR4, PLXNA1, PLXND1, PODXL2, POGLUT1, POLR2H, PPM1L, PPP1R2, PPP2R3A, PRKCI, PROS1, PSMD2, PTX3, PXYLP1, QTRT2, RAB43, RAB6B, RAB7A, RABL3, RAP2B, RARRES1, RASA2, RBP1, RFC4, RIOX2, RMP64, RNF168, RNF7, RPL22L1, RPL24, RPL35A, RPN1, RSRC1, RTP4, RUBCN, RUVBL1, SEC22A, SEC61A1, SEC62, SELENOT, SENP2, SENP7, SKIL, SLC33A1, SLC41A3, SLC49A4, SLC9A9, SLCO2A1, SLITRK3, SMC4, SNX4, SOX2, SPICE1, SRPRB, SSR3, ST6GAL1, STAG1, TAGLN3, TBC1D23, TBCCD1, TBL1XR1, TF, TFG, TFRC, TIMMDC1, TM4SF1, TMCC1, TMEM41A, TMEM45A, TNFSF10, TNIK, TOMM70, TP63, TPRG1, TRA2B, TSC22D2, U2SURP, UBA5, UBXN7, UMPS, UPK1B, USP13, VPS8, WDR53, WWTR1, XRN1, XXYLT1, ZBTB20, ZNF148

Column: 41467_2023_37440_MOESM11_ESM.xlsx-Fig_3d-Symbol
Genes (6): ACAP2, DNAJC19, GFM1, GMPS, OPA1, UMPS

Column: 41467_2023_37440_MOESM11_ESM.xlsx-Fig_3f-Genes
Genes (13): AHNAK, AHNAK2, AKAP9, ANK3, APOB, FLG2, HSPG2, MACF1, MUC5B, RNF213, SPEN, SYNE1, TTN

Column: 41467_2023_37440_MOESM11_ESM.xlsx-Fig_7a-Symbol
Genes (13): ALDOA, ENO1, ENO2, GAPDH, GPI, PFKL, PFKM, PFKP, PGAM1, PGK1, PGM1, PKM, TPI1
